Paper: PMC3463000
Gene lists read by software from the paper's tables and supplementary files (Rummagene). Names were converted to human gene symbols, whatever the organism studied; row order is not kept.

Column: v1.xml-Table_1-TLR
Genes (7): TLR4, TLR5, TLR8, TLR10, TLR7, TLR3, TLR9
